Paper: PMC12527631
Source: Rummagene, which extracts columns of genes from supplementary tables. Genes are given as human symbols even where the study used another organism, and not in the table's order.

Column: crt-2024-1114_S3_Table.pdf-0-ABCB1
Genes (40): CD48 CACNA2D2 CXCR3 ACP5 CD3D CRTAM ARL4C CD8B CCR5 CD3E CCR7 CD3G CCR9 CRIM1 CTLA4 BACH2 C1orf21 CCL4 CBX7 ARID5B CAMK4 ABLIM1 CD72 BMAL1 CCL5 CXCR6 CD7 CHN1 CD226 CD28 CD247 CD8A DDX60 CD27 CD6 CD5 CD40LG CD2 CHST15 BCL11B

Column: crt-2024-1114_S3_Table.pdf-0-F2RL1
Genes (40): IL2RB IL12RB2 FOXO1 IL10RA ITK ID3 GRAP2 IL6ST GPRASP1 GZMK IGF2R IFIH1 IL18R1 INPP4B GBP4 GIMAP6 GBP1 ISG20 GZMB GIMAP4 FLT3LG HLA-DOB IL7R GATA3 GPR18 IKZF3 ICOS KCNA3 GZMM IPCEF1 IL18RAP EEIG1 GPR171 HOPX HIVEP2 FYN HS3ST3B1 FASLG GZMA IFNG

Column: crt-2024-1114_S3_Table.pdf-0-LCK
Genes (40): PLEKHA1 SH3BP5 SESN3 PRF1 SIRPG NCKAP1 LPAR6 PRDM1 LY9 SCML4 MAL MCOLN2 S1PR1 PRKCA PITPNC1 RASA3 NELL2 LTB SH2D1A SH2D2A PRSS23 PRKCQ MYO6 MDFIC PTCH1 RTP4 RRAS2 NCALD PLXDC1 PTPN13 QPCT PAG1 PLCG1 PRKCH MAML2 PIK3IP1 LEF1 SIDT1 RASGRP1 LRIG1

Column: crt-2024-1114_S3_Table.pdf-0-SYTL2
Genes (39): XCL1 USP18 TMEM204 TLR1 TIAM1 TCP11L2 ZAP70 BEX3 SOCS2 ADGRG1 AKR1C3 TRAF1 ZFP36L1 EMP1 TCF7 DNMT3B TNFRSF25 SCRN1 TNFSF8 ARHGAP22 THEMIS TBX21 UBASH3A CDK6 TNFSF14 SMIM24 CD34 RHOC NYNRIN CPXM1 TGFBR3 TRAT1 DPYSL3 MMRN1 LAPTM4B WLS ZBTB46 VIPR1 TRIB2

Column: crt-2024-1114_S3_Table.pdf-0-CPT1A
Genes (40): DAPK1 RASD1 PBX3 LRRC17 SLC35F2 C17orf58 MAP7 SLC2A5 PCTP NPDC1 PI4KB FGFR1 TAF1C TRIM44 LAMC1 PLOD3 PLA2G4A PTP4A3 EIF5A2 SEC16B INHBA ETFB PLSCR4 ST14 TRPS1 ALDH2 C2CD2 SLC25A12 SPAG1 DSG2 PROCR COL8A2 VAV3 LDAF1 HEATR6 JAGN1 H1-0 NDFIP1 TANC1 ZNF415

Column: crt-2024-1114_S3_Table.pdf-0-BAG3
Genes (40): ELANE MMP7 TNF IDO1 CASP5 CAMKK2 CASP1 NOD1 NOD2 GPX4 CALCOCO2 BIN1 GSDMD PDCD1 CASP8 GSDMB ISG15 PSMA7 CASP9 PRKACA CASP6 NLRP3 CASP3 IL1B PLXNC1 IKBKG IL18 IL6 NLRP1 CASP4 NLRP2 SCAF11 GSDME CANX P4HB TSC2 ULK1 PYCARD CSK AIM2

Column: crt-2024-1114_S3_Table.pdf-1-DLG3
Genes (8): F2R EOMES ETS1 EVL DPP4 DOCK9 ENO2 DTX1

Column: crt-2024-1114_S3_Table.pdf-1-KLF12
Genes (8): KLRB1 LAT KLRK1 KLRD1 KLRG1 KLRC4 LAX1 KLRC1

Column: crt-2024-1114_S3_Table.pdf-1-SIT1
Genes (8): STAT4 SYNE2 SKAP1 ST8SIA1 SYNE1 SLC9A9 SLAMF6 SLAMF1

Column: crt-2024-1114_S3_Table.pdf-1-FAM92A1
Genes (7): C1RL CARF VWA8 ANGEL1 BTBD3 BSPRY ARL6IP5

Column: crt-2024-1114_S3_Table.pdf-1-EVI5
Genes (8): RHBDD2 CYP2E1 ENO3 CCNA2 APBA2 CXCR2 F3 CXCR1

Column: crt-2024-1114_S3_Table.pdf-1-IKBKB
Genes (7): GNLY GZMH IFIT3 IFIT2 FOSL1 TLR9 SPINK2
